Paper: PMC12477080
Gene lists read by software from the paper's tables and supplementary files (Rummagene). Names were converted to human gene symbols, whatever the organism studied; row order is not kept.

Column: 204_2025_Article_4145.nxml-Table_1-CYP_activity
Genes (6): CYP1A2, CYP2B6, CYP2C19, CYP2C9, CYP2D6, CYP3A4
